Paper: PMC9541703
Gene lists read by software from the paper's tables and supplementary files (Rummagene). Names were converted to human gene symbols, whatever the organism studied; row order is not kept.

Column: AJMG-189-207-s002.xlsx-Supplementary_table_2-Unnamed_9
Caption: predicted to influence MOOD, comparable to the complex polygenic architectures of psychiatric disorders (Table **S1**)  Data S2 Supplementary tables  Click here for additional data file
Genes (165): HTR4, PXDNL, UBA7, EPC2, SOX6, PTCH1, FBXL17, SLC45A3, LARGE1, ASTN2, ELAVL2, GALNT17, GRM3, CNTN5, AXIN2, TRHDE, TNR, MAN2A1, GBE1, RABGAP1L, ZFHX3, GRIA1, ZCCHC14, NCOA5, PTN, CNTNAP2, PROX2, C1GALT1, VRK2, TCF7L2, STK24, AGO2, KLHL29, SORCS3, PSG1, SULF2, NOS1, GLCE, FURIN, CHMP1A, KCNH3, PHF2, BLTP1, ADAM12, CPEB1, C12orf42, LINGO1, RFWD3, GGT7, CHD7, VEGFB, SP4, FHIT, EXOC4, KTN1, DBX1, SAMD3, CXXC4, TLR4, LARS2, POLR2A, AGBL2, NOL4, BAIAP2, DYRK1A, DRD2, ITPR3, BBX, RSRC1, PLCL2, YPEL1, LAMA2, SLC6A15, CORO1A, KANSL1, CSTPP1, GSDME, ZPBP, ARB2A, RERE, L3MBTL2, MGAT4C, KCNIP4, CACNA1C, PRKD1, DENND1B, LONRF1, LIMK1, ST8SIA1, KCNIP1, EMCN, BRD10, FNDC5, SAMD5, STAG1, TMEM106B, PCDH17, TNRC6B, ACVR1B, NAP1L4, SOX5, CNTNAP5, NUP98, PACS1, ZEB2, IQCF3, MFHAS1, MAGI1, MCHR1, MSRA, IGSF9B, BEND4, PCLO, LRRC3B, CACNA2D3, CDKAL1, CACNA1I, NRXN1, PCNX1, CADM2, SLC41A1, EML1, TYR, ASCC2, CYP7B1, ZNF804A, SLC10A7, XDH, RGS6, NCAM1, AGBL1, B3GAT1, SLC8A1, CELF4, NEGR1, ZCCHC7, CACNA1E, MAD1L1, TAFA5, TCF4, SHISA9, TENM2, TRIM40, PAX5, GPM6A, DCC, IHO1, BCL11B, PELI1, DLG2, GABRB2, RBM6, SEMA6D, ZDHHC21, PAFAH1B1, MEGF11, GRM5, ESR1, GLIS3, FAM178B, EYS, OPA1, MYO1H, PAX6, SERPINA1

Column: AJMG-189-207-s002.xlsx-Supplementary_table_6-Unnamed_12
Caption: predicted to influence MOOD, comparable to the complex polygenic architectures of psychiatric disorders (Table **S1**)  Data S2 Supplementary tables  Click here for additional data file
Genes (49): GPX1, IQCF3, ARB2A, MAD1L1, PELI1, RNF123, TAFA5, NUP160, TCTA, CCDC71, FNBP4, AGBL2, RAPSN, IQCF2, IHO1, SORCS3, SPI1, KLHDC8B, TFAP2D, USP4, PSMC3, FBXL17, CIMIP7, DCC, C1QTNF4, SERPINA1, PCDH17, MTCH2, TFAP2B, IP6K1, DAG1, BSN, APEH, CD40, CDHR4, MDGA2, NCOA5, SLC39A13, MST1, UBA7, RHOA, CELF1, PRKD1, EMCN, SPAG16, KIAA0825, SLC12A5, NICN1, TRAIP

Column: AJMG-189-207-s002.xlsx-Supplementary_table_8-Unnamed_10
Caption: predicted to influence MOOD, comparable to the complex polygenic architectures of psychiatric disorders (Table **S1**)  Data S2 Supplementary tables  Click here for additional data file
Genes (1402): FCF1, IGSF9B, VTA1, H1-6, KHDRBS1, HSD17B6, MDC1, CCHCR1, OSBPL3, PLCL2, MLKL, TENM2, LY6G6D, KAT8, DVL2, USP17L1, SLC2A9, PPP4C, ERI1, H2BC5, C11orf58, TRPT1, SERINC2, AP5B1, SLC25A46, DEFA1, ADSL, VARS2, ENTPD5, CDSN, NOS1, WRAP53, DAG1, TGM4, CD14, NIPSNAP1, CCDC89, BTN2A1, ZW10, C6orf15, IP6K2, LRRC37A2, L3MBTL2, TRHDE, DBX1, PCDHAC1, SEMA3B, EXOC5, SNIP1, HSPA1A, ZMAT4, GABRA6, RBM26, CACYBP, ABHD5, H4C3, KIFC1, FNDC5, XPNPEP3, TYW3, VAMP3, RAB38, H3C1, PLXNA4, NEU1, BRMS1, ATP5F1B, MST1, CASTOR1, RING1, CAMP, ZCCHC14, CALB2, ANKK1, OR52B4, IMMP1L, FAM120AOS, ZNF502, AGO2, POU5F1, PGF, SAXO2, PPT2, ANKRD33, MGAT4C, CYP2D6, OTUD4, TP53, UBA7, SIM1, ZC3H10, SPTBN2, LTA, SAPCD1, ERGIC3, RXRB, CDH6, PFDN5, ATP10B, DESI1, OR4C5, CADM2, RANGAP1, ZNF608, BRD2, ASCC3, PEX3, SEMA6D, NDUFAF3, EFCAB13, PSMC3, HGS, PCCB, GRM4, TAC3, LINGO1, SYNE3, COXFA4L2, CIMIP7, CRYZ, PAGR1, ITGAL, IL21, SPCS3, SAMD5, CTXN2, TRAPPC1, FAM167A, WDR7, EPHA10, CHD7, HBEGF, PCDHA11, MAN2A1, CMTR2, CORO1A, ZFPM2, FSD2, TRPV4, HSD17B8, POU3F2, CACNA1C, C6orf47, AP5M1, GRIA1, NXPH4, MMS22L, TNFSF12, ELP4, USP19, XRCC6, ARL14EP, PTPRK, ANKRD39, TMEM151A, CARS1, MYBPC3, FAM187A, HYAL3, DGKA, NOTCH4, TSHZ3, FAHD2B, H3C7, OR12D1, GATA4, ASTN2, IFRD2, THOC5, COX8A, H2BC12, MTFP1, HLA-DMA, TRMT9B, DDAH2, ATF6B, MRGPRG, VRK1, C3orf62, BAZ2A, HMGN4, H4C5, OR12D3, PDE6G, SPATS2, NDUFA2, SFTA2, OR4X2, HOMER2, RPS6KL1, OR2J2, HACE1, ATP6V1G3, GOLGA6L9, DYRK1A, NUP160, CELF1, RCC1L, GALNT5, SHISA9, SLC9C2, ATRIP, C1GALT1, KCNK4, C1orf53, AP3B2, APEH, RELA, NUDT22, ZNF445, HGF, MAPKAPK3, CCDC68, C18orf54, DEFB107B, PHETA2, APOF, DRC4, POU4F2, FXR2, PRAG1, TSFM, SSH1, C4A, BAD, MRPS18B, TSSC4, SPATA33, EYS, GP5, ABHD16A, POU5F2, CACNA2D3, ATP8A1, FERMT3, EIF2B2, NRXN1, FAM86B1, NEIL2, ELFN1, HFE, DPH3, FAM228A, CLIC1, ARB2A, NDUFS3, SOX15, VRK2, SF3B3, EMB, CA8, SLC2A4, ZNF19, H3C2, EIF4B, CCNG1, ZNF276, TRAIP, PSTPIP1, ZCCHC7, CENPL, GAL3ST3, OR5V1, PCDHGB3, ENPP3, AMT, CTSA, NDUFA6, VPS52, GPM6A, CNTNAP5, TRIM49B, ZCCHC17, UBD, ZNRF1, PCDHA7, ADAT1, NCOA5, H2AC15, SHISA5, FBXL17, ZNF362, H3C4, EIF3B, NR4A1, SPDEF, H2AC4, PSMD7, TMEM256, FKBP2, STAT2, ELMO2, TTC29, CCDC126, TOX, SPAG16, PTTG1, BATF, ATP13A4, CPNE7, AMBRA1, TMEM184A, H3C3, ZNF518B, DALRD3, ZSCAN16, HES1, DEGS2, CCDC137, LINC02210-CRHR1, SLC9B1, TMEM232, PRSS55, IHO1, IP6K1, CYP46A1, ZSCAN12, MICB, ARL16, CDC25A, RELL2, SPDYC, IL2, ZNF501, SPINK9, SPATA4, NSF, PTPN23, VAC14, ZG16, OR4C3, SCHIP1, CNTROB, PTPRC, MEGF11, IQCF3, ZKSCAN3, BTBD1, LIN28B, FBXO8, PXDNL, ZNF35, PSMG1, APOM, PPP1R14B, SLU7, RPS19BP1, FAM178B, ZBTB16, BAK1, LY6G6F-LY6G6D, DND1, RBX1, H2AC13, IQCC, TAMALIN, DRD5, ZMYND8, IPO5, CLVS1, PROCR, BAG6, BSDC1, PRIM1, H4C11, ANO10, BCAT1, CARD19, HLA-DRB1, SLC9B2, ANKRD45, FANK1, POLR2A, PRDX6, HYDIN, TAF6L, PHC2, DCAF4L1, TEF, AIF1, H2BC3, PKD1L3, MMAB, MADD, KCTD10, USP4, ANKHD1-EIF4EBP3, WDR59, STH, TRPC4AP, DNAJC4, ZNF705G, STK24, ZNF804A, NLGN2, PBX2, HTR4, PRRT1, ZEB2, SORCS3, LINGO2, MPIG6B, DTNBP1, ZFPM1, PFN4, ABT1, AGBL2, CNIH2, EML1, MCPH1, SGSM3, NPC2, HLA-DPA1, NTS, LY6G6F, PPP1R18, BTN3A2, LARS2, OXLD1, ARIH2, C17orf58, MC1R, ESR1, TMCO6, PRSS16, CNTN5, BBX, CFL1, ZNF408, SEMA3F, KCNAB3, NINJ1, SNX8, SLC6A15, ATG101, TMEM89, MUS81, DNAH11, TMEM223, CYTH3, TCAIM, WHR1, GBE1, CACNA2D2, MFAP3, IQCJ-SCHIP1, NAA38, NCAM1, PCDHGC5, MBD5, TMEM95, OPA1, TMEM201, ST13, NKAIN1, PCDHA4, PSG1, H2BC17, MEAF6, RAB1A, UNC5D, TNXB, LIMD1, EGFL8, BAIAP2, NFKB1, LRRC37A, KCNIP1, EFTUD2, LSM2, SPG7, SLC35A4, RAMAC, RPS17, MICA, H2AC16, MST1R, CPEB1, MAD1L1, PFDN1, TMPRSS5, ANGPT2, ZSCAN26, PAN2, GPN3, PRDM13, IL12A, MAP1LC3B, DBNDD1, CDKAL1, F2, XKR6, SEPTIN1, H4C1, EBF1, TRIM64C, UBE3B, ZRANB2, SLC24A5, CCNC, ESRRA, PTK2, PRKAR2A, KCTD11, RCN1, ARMC1, PCDHB7, OR2B2, ADAM12, RPP21, TRPC3, ACO2, EXOC4, PCNX1, FER, ANKRD23, RPL41, SHBG, LRRC15, PSORS1C1, RAB1B, GSDME, ZKSCAN8, ACSS2, WBP2NL, ISCA2, NGLY1, ZBTB8B, ARL17B, GPR52, STMP1, PCDHB10, EMCN, IP6K3, GLG1, GRIK3, CPN2, SENP3, DNAJB7, NEGR1, RIN1, HLA-G, DENND1B, PINX1, KBTBD4, ACAP1, DCDC1, MALSU1, ATF4, RDH16, SLC35G2, WDR17, GMPPB, PIP4K2C, H1-2, TRIM49C, PJA2, DUT, ZNF165, SLC30A9, VWA7, WNT3, DCC, TAFA5, FAM86B2, EFNB3, FAM89B, QTMAN, WDR1, SLX1B, HIVEP2, FOXN4, YPEL3, IZUMO3, AOPEP, CCDC85B, HYAL1, C2, UQCC2, MYL6, ZDHHC21, PPP2R3A, C15orf40, FOXG1, TAP2, LRP1, EIF4EBP3, TYR, GGT7, NRM, GPX6, SLC10A7, PCDHA1, CHRNB1, H2BC11, DNAAF19, CFB, NELFE, DARS2, SLC39A13, ADGRL2, SMIM45, MUC21, GDPD3, BORCS6, IER3, PTPMT1, SLC16A11, CATSPERZ, CDHR4, ELAVL2, PCDHGC4, PRRC2C, CEP250, WDCP, TLCD3B, MED6, CDC42BPG, PCDHA9, KLHL29, TAF7, MSH5, SKIC2, STAC3, MRPS14, RNASEH2C, PPP1R10, TNRC6B, PCLO, PELI1, CEP95, ZP4, TRAPPC9, TMEM200A, INKA1, TBC1D10B, RNF5, MAGI1, HLA-DRB5, BCL11B, ACVR1B, PTCH1, CNTNAP2, SNU13, MAPK3, MON1A, VPS54, OR4S1, DCP1B, TNFSF13, ATXN1L, SHMT2, GNAI2, GNE, LSMEM2, DHX38, EHMT2, RPS18, SHOX2, MED23, JAM3, LGALSL, BCL6B, GABARAP, RARRES1, MPDU1, ASB5, BSN, SLC35G6, H3C11, SERPINA4, GALNT10, SOX11, B3GAT1, CYB561D2, SP8, CDH11, HARBI1, AHCY, PAFAH1B1, BTN1A1, LRRIQ1, IST1, SLC25A20, GNL2, B4GALNT1, PSORS1C2, SLC67A1, CHRM4, TNFSF4, BHLHE22, TM7SF2, ISL1, ENO1, PCDHA8, MAFK, ZNF705B, MCCD1, BOLA2-SMG1P6, ANKRD36, ATL3, PCDHGC3, SLC8A1, AREL1, H4C9, GNAT1, PEF1, TLR4, THYN1, NUDT3, HLA-DPB1, SLC39A7, TEPSIN, RHEX, HARS2, KLC2, PCDHA2, GOLGA6L10, PCDHA13, MAFB, MYEF2, ZSCAN31, C1QL4, BLTP1, H4C7, MON2, AGBL1, SREBF2, LAMB2, RUNX1T1, H2BC9, LY6G5B, USP17L2, COG4, CACNA1E, POM121L2, CACNA1I, ARL2, ZNF764, RERE, CYP7B1, SPIRE2, TTC12, PUM1, NUDT1, FAM114A2, ADAMTS9, TOB2, NUCKS1, LSM11, EFNA5, BOLA2B, TAP1, PLET1, RHOA, SOX7, RAPSN, DRD2, SVOP, ZNF852, NACA, SRA1, PLCB3, PCDHA3, MLH3, ARHGAP27, DEFB134, CTSB, PFKFB4, H2BC14, GNL1, WT1, H2AC11, OR4B1, SULF2, GPC5, ST8SIA1, DCDC2B, PCDHGA12, ZNF747, TAPBP, TOX3, ZMAT5, MACROD1, PRSS51, DHODH, PAX6, H2AC12, HSPA1B, WHAMM, CAMKV, TM6SF1, COX16, MOG, MEI1, RAB27B, ADAT2, CELSR3, SERHL2, CELF2, LEMD2, LRRC53, CELF4, HLA-B, FBXO38, QSER1, INTS1, SLX1A, SULT1A3, RGS6, FBXW12, FBXO31, PRRC2A, ACAD8, CADM1, ALDOA, NUDT6, TXNL4B, FBXO34, CISD2, TMEM179B, OR4A47, TMEM115, LARGE1, FARP1, DGKI, IGF2, GLI1, MIEF1, LST1, RSRC1, STAG1, PPP1R3B, FOSL1, PHF2, ZNF23, MARK2, ARHGAP9, TSGA10IP, R3HDM2, H3C8, SOX6, NSMAF, MRM2, DNAH2, ABCF1, CHMP1A, SRGAP2, NAP1L4, MAPK1IP1L, CCDC71, ZNF821, OR2B8, CFTR, WDR6, PGAP2, PCMTD1, ARFGAP2, TOP6BL, SNTG1, PRRT2, SLC26A6, ZNF391, NOL4, GTF2H4, CAPN1, CASP7, NMT1, CYSTM1, TBPL2, RAB29, PCDHGA11, KCNA4, ANKRD42, NPRL2, PHF5A, MTFR1, AIG1, CSNK2B, ZBTB8A, GLCE, SLC22A12, MTMR9, ANKHD1, FURIN, LRP4, H2BC15, FIBP, ZC2HC1C, ZMAT2, MCHR1, DDX39B, DHX16, GPX5, NHSL3, FAM228B, TRIM39, PMFBP1, EDEM2, ANKRD7, PCDH17, ATG13, PRKD1, LRRC3B, FANCC, RBBP5, TMEM102, DDB2, TREX1, SLC45A3, PYM1, C8orf74, GTF2I, DYRK3, BTN3A1, GPHA2, PELI2, DLG2, DBF4B, GADD45A, BCO2, NME6, NPIPB13, NEK7, FANCA, ZDHHC3, BTN3A3, LY6G5C, LONRF1, BEND4, ALOXE3, TOP2B, HIGD1B, CSDC2, VEGFB, ARL17A, INHBE, FKBPL, ZNF322, HLA-DMB, FES, YOD1, CUTA, MYO1H, OR10C1, SPINDOC, SNRNP40, ZPBP, BBS7, AMIGO3, SCYL1, ZDHHC4, MTMR3, SF3B2, UBE2C, BCL11A, TMEM42, NEK9, SPI1, ORC4, CRHR1, NFKBIL1, LRGUK, DEFB135, OTX2, ZBTB9, MRPL49, MDK, PHLDA2, HES7, WDR55, HMGXB4, HLA-C, CHRAC1, FAM180B, BTN2A2, ITPR3, OR2W1, HDAC3, CYP21A2, TMC1, RNF19B, PFKFB2, LHX9, MUCL3, YIF1A, MFSD2B, RBFOX1, CCDC43, HPR, CHCHD3, H3C6, PAX5, CYCS, H4C13, RABGAP1L, PCDHA6, H1-4, FOS, H2AC8, ACP2, GSTO2, SRSF11, VRTN, TMEM260, RFWD3, TFAP2D, WNT9B, SLC41A1, TMEM33, KIAA1143, NDFIP2, OR2B3, SLC45A1, TNKS, KCNIP4, ATAT1, MSL2, TMED10, CLUH, CHRNA5, POLR3H, KCNH3, USP17L7, COL11A2, STAT6, SP4, IK, ADAD1, OTUB1, PRR3, FNBP4, MRPS30, KIAA0825, ZNF184, DLST, ZBTB12, ZFHX3, NICN1, RBBP4, ZMYND10, LAMA2, C1QTNF4, WDR74, PACS1, HP, FNDC3A, PER1, LRRN3, RGL2, NR4A2, KAT5, UCN2, OR4X1, MTCH2, PABPN1L, ZSWIM1, TNF, MDGA2, CER1, OR4A5, TRIM40, MPDZ, TCF4, APOBEC3C, ZC3H7B, HLA-E, SERPINA5, SLC44A4, OR14J1, SLF1, TSLIG1, KLHDC8B, LRRC7, OR11A1, RASSF1, LTB, GSS, LRRC40, HTR3B, H4C2, EPC2, H4C12, GRB10, PGBD1, SLC71A2, BRINP1, H2AC14, LDHD, NEURL4, NR2F1, EP300, RNF113B, SEMA4C, ZNF660, ZNF195, GPSM3, CCDC134, OSBPL5, NCOA6, CS, LGSN, TSPAN19, HPCA, RTN3, PLAAT1, QRICH1, METTL13, TSPAN9, CCDC51, CKAP5, TMA7, SOX9, DNAJC24, NDEL1, PLXNB1, HSPA1L, DOCK9, OR4C13, H3C10, TCTA, PCDHB3, PPM1H, TRIM31, FIGNL1, IDO1, SLC4A9, RBM4B, H4C8, TRIM51G, WNT2, MGAT3, NUP98, MFHAS1, HYAL2, UQCRC1, LY6G6C, PMM1, ZSCAN9, CXXC4, SERPINC1, FAM90A26, PSMG3, TMEM54, BOLA2, H3C12, SERPINA1, H2AC17, SOX5, ACTN3, CD40, SF3B6, MAS1L, DDR1, ZKSCAN7, OR2I1, AK2, GNG12, MCM3, SACK1F, MUC22, H1-5, ZNHIT2, YLPM1, ZFP57, TCF19, TXNL1, ERCC6L2, ZBTB22, RARB, TRIM27, NCKIPSD, BBOF1, FHIT, ZBTB4, HLA-F, SLC26A9, VWDE, ZNF484, GRIK2, CHD3, TNR, LMTK1, FLOT1, NAGA, CABP7, TRIM49, SLC39A8, MAP3K14, HABP4, ZNF423, ACTR2, MVK, FGF11, SPRY2, CENPM, KANSL1, P4HTM, ATP6V1G2, TNFSF12-TNFSF13, KPNA6, SPATA25, MKLN1, PPP1CC, FAM120A, DPEP1, PACSIN3, PPA2, FOLH1, DAO, SLC25A17, SLC25A45, DEFB136, FMNL1, ANKRD36B, OR2J3, HLA-DQA1, PACSIN1, SERPINA2, GLTP, GFAP, CATSPER1, TMEM184C, B3GALT4, ZBTB5, TPH2, MTSS2, UBXN2A, PCDHB5, FANCL, PCDHB15, CLDN25, H4C4, TBC1D10A, CCDC90B, YPEL1, MB21D2, H1-1, PTP4A2, UBE2D3, NCR3, ARHGAP1, SMDT1, KIF15, TUBB, DNAJC22, MSRA, ZNF197, CHRNB4, GABRA1, FAU, ASXL3, NDUFAF8, CREBZF, HLA-DQB1, TNFRSF13C, TCHP, ZSCAN23, CTTNBP2, NAB2, ACYP1, RBM5, SPPL2C, HEXIM2, LTBP2, ZNF311, S100PBP, RNF123, CNNM3, PHF23, PCDHGA6, BRD10, GPANK1, OXNAD1, CCDC192, PPP1R11, MYL6B, STIP1, AGPAT1, CHADL, H6PD, OR2J1, USP28, AVPR1B, TRIM10, NKAPL, PLEKHM1, TMEM219, SIPA1, GYG2, ATAD2B, RBM6, VPS26C, RAB2A, GRM5, TMEM106B, CCDC83, BLK, KTN1, CLDN23, ASCC2, PCDHB8, CHST4, SAMD3, PCIF1, AP1G1, TRIM26, ATP23, TBX6, ZNF589, TNFRSF9, AXIN2, ZNRD2, CDK10, HARS1, EXOSC7, FUCA2, DEFB131A, H2AC6, PRDX5, CCDC178, USP17L4, TNK1, INO80E, FRMD8, H2AC7, NEURL2, EIF4A1, CTSE, YY1, CCDC88B, FAM229A, TUSC2, TFAP2B, OR4C12, FTCDNL1, SCAND3, BDH2, TSPAN32, CHRM1, CEP44, ACTR1B, NR1H3, FAM216A, C6orf136, NAA40, MYL4, ZKSCAN4, GJC1, PTPRD, ABCD4, SYNGAP1, SLC12A1, G2E3, H2BC13, PTN, DNALI1, PTPRJ, GRM3, IMPDH2, MAPT, H1-3, PHLPP2, VPS9D1, LRRC37A3, VARS1, NPY, PSEN1, FGF12, GPR137, ESYT1, SLC12A5, C11orf21, GABBR1, FAM222A, TRMT112, PCDHA10, CSTPP1, YARS1, ASZ1, PM20D1, VAMP4, GABRB2, RP1L1, SPMIP7, AGER, PCDHB2, OR2H2, OR2B6, H4C6, FBXO21, TRIM39-RPP21, RPL13, AFG2A, PROX2, GLIS3, STARD6, SCFD1, GPX1, DXO, HLA-DOA, GDF5
